Paper: PMC11821528 (part 5 of 5)
Gene lists read by software from the paper's tables and supplementary files (Rummagene). Names were converted to human gene symbols, whatever the organism studied; row order is not kept.

Column: 41588_2024_2050_MOESM10_ESM.xlsx-Oligodendrocytes-Gene
Genes (390): MANEA CCDC85C TBC1D17 PSG1 SPOCK2 PNLIPRP3 C4orf50 PSG11 ELOC MPDU1 D2HGDH NUTM2B SLC44A2 FAM90A26 P4HB PDE1A ELOB KLF12 TMEM177 CABCOCO1 REPIN1 SETD9 GNG11 NELFA MFSD2A TNPO1 TMEM229A ART5 TRIM26 CCDC66 KCNAB1 SEMA3A DUOXA1 EFHD1 NKAIN1 CDH23 NUBPL MPPE1 GLB1L3 DNTT NPAS1 ZFP2 ASNSD1 PCM1 HSD17B7 ARG2 CPNE8 INAFM1 WDR11 ADAMTS8 TMEM39A CLEC2A NMRK1 YIPF1 TCF7L2 ADAMTS5 SLC9C2 TREM1 PDPN PTPN1 TLR4 TRHDE DNAJC15 DCTN5 TTC4 HDHD3 PTPRQ SIN3A MDGA1 SYT9 DCPS PPA1 SPMIP6 RSPH10B2 TMC2 PYGB MTHFD1 PLA2G12A GALNT1 CACNA1C LAX1 VAMP8 LHX6 ACSBG2 KLF2 ASCL2 LZTFL1 MAF UCN3 CEBPZ BMP8B ATAD2 OR2A12 CENPK GBP2 GYPA EIF4E3 XXYLT1 PPP2R1B BLOC1S3 RAMP1 LRP5 SAXO2 TIAM1 RMND1 SLC35A4 FAM193A TARBP2 STPG4 NMNAT3 LSM14A MCFD2 CREB5 GSDME ABHD5 ZNF28 MRPS6 MPPED1 RAB37 TMPRSS5 DCDC2C VARS2 ITLN1 PPFIBP1 HLA-DQA1 PLCZ1 INSM2 CASP9 RGS14 GLIPR1 NTNG1 CAPN1 AGPAT2 ZP2 MSX2 STX7 MFGE8 OR13C5 PYROXD1 CNDP1 WNT2 ATF6B EFCAB13 TRIM34 CRB3 LUZP1 ZFYVE28 SNRPN GRID2IP TRPV4 CIB4 HBS1L DNAJC28 ZNF765 AATF SGSM1 SEMA5B OGFRL1 WDFY2 LSP1 OSGEP PFKL ZNF496 COL5A1 ALDH8A1 SPC25 HP TSC2 C9orf72 CDH10 PEX6 FSCN2 CTNNAL1 NOB1 PTGDR LCORL GZMK EMC1 SHF SERPINC1 NIPA1 DPYSL4 SH3RF3 GSG1L2 PLA2G2D PDE6D TMEM44 IGFL2 ZSCAN31 YBX2 XYLT2 SLC68A1 MTNAP1 WIPF2 VPS13C NCOR1 MYO7A VSIG10 DNAL4 RTP1 MAEL PIGX ZIC5 ACTRT3 FOXP1 MDM4 ALG1L2 AK7 PCDHA6 GAL PTN CCL4L2 EEF2K NUMB APTX SLC39A9 DHRS4L2 DNAH17 PDIA4 ST8SIA2 ZFP28 MAN2B1 KLK5 LRRC37A2 DNA2 CABLES2 POLE3 SBK1 ZNF226 GGN LIPF HLA-B DYNAP SFXN4 FABP12 ZC2HC1C TTC7B OVCH1 POLR1B LILRB5 FBXO15 FRS2 DDI2 BCAS4 USP10 AGTR1 NDUFAB1 PLA2G7 OR11H4 PFDN6 MRPL18 ERMAP SPIRE2 POM121C BHLHA9 CAV2 JUP CFHR5 STK31 CEPT1 HSDL2 TECTA PSG9 PPM1E FAM167A NFATC2IP SLC38A9 POLR2D F11R GRHPR TMEM179 CERS6 APPL2 NLGN2 TMPRSS11A BSX TMEM50B PCMTD1 GRM7 CDA HEBP2 TMEM220 ABCA8 POU2F3 ABCC4 RINT1 ST3GAL5 OXR1 DNAJA3 CXXC1 CENPO ANKS6 MOXD1 CSMD1 IL22RA2 SPINK4 ZNF446 ERN2 CHRM5 SRD5A3 GAA KAT14 MFSD12 FNDC10 NUDT12 CDK5R2 MTUS1 TDRD15 IRX2 CALN1 TEFM DEAF1 ERGIC3 FAM135B EYA4 SLC25A24 KCNMB2 RASL10B PLCH2 RPUSD4 CFAP184 IFITM1 OR2T1 GPRC5D PLGLB2 RTP4 SLC7A6OS CYP4X1 ZNF726 FXYD3 ZDHHC21 TBC1D3D ITGB3BP ZBTB32 PAEP EBPL C3AR1 ZNF341 MFHAS1 PHF14 CYP3A7 COL4A2 DACH1 FCER1G SCRG1 SUMF1 MC4R ADCY3 INTS10 DNASE2 PLEKHM1 SORCS2 NAPG ARHGEF10 MAP1LC3C SHC2 DPH1 UBAP1L TAPT1 CAMK1D LIAT1 GINM1 FBXL5 ADAMTS14 FMN1 SLX4 LAT2 TBC1D31 TRIM2 CLDN14 CADM3 KRT83 SLC16A8 UPK1B PDE7A DEFB1 RHD ATP8A1 HLA-DOB KLRG2 CYP2C18 DLG1 TRIM35 NPY2R SNED1 BLOC1S6 MGMT FCER1A BIRC3 OR7D2

Column: 41588_2024_2050_MOESM10_ESM.xlsx-OPCs-Gene
Genes (207): HLA-DOB SEMA3E DPRX TM6SF2 ZBTB47 TTLL1 ATP10A C1QTNF4 MRPL40 CD151 ZNF319 SLC6A2 ZDHHC3 PRR27 PLGLB2 CEACAM20 MUC15 CLDN22 ZNF358 FIGNL1 MAP2K6 HECTD4 MPLKIP DSCC1 PRB4 UBR2 DTNB TBC1D3D GDF3 SLC20A2 PXK GALNT7 EVL AANAT MPC1 OR2A14 OR7D2 RPN1 ZNF257 USP44 MLN KATNB1 IRAK1BP1 ITSN2 ARMC9 FBXO9 RND1 ADA2 RNFT2 PDE6A SLC9A9 CD46 SLC13A4 CEP83 PPP2R5C EXOC7 AGO4 DENND1A HDGFL2 SYNE1 KDSR LYSMD4 FMOD SLC44A5 QSOX2 MS4A3 KIAA0319L CCL2 TBCK ATP13A3 TNFRSF13C NBPF3 C8orf74 METTL21A CACNB2 ATAD2B TNPO1 GALR1 TMEM86B STC2 AKT3 RGS20 MYO1D KCTD2 NSF TSBP1 TLR1 DKK3 ACAP2 TSTD2 SH3GL2 CAPRIN2 ECI2 HLA-C PIKFYVE MGAT1 CD96 TUFM MCPH1 ZDHHC11 MAP4K4 RNF144A AKAP12 KDR GATAD2B IDH1 DUSP19 HP1BP3 LRRC37A2 PNPLA7 NKIRAS2 ARSB ATP2B4 CDH4 ZNF787 ZNF232 ARMC8 RNF214 DYNC1I1 SIK1 CDK17 STRBP CEP128 CABLES2 HMGN3 KIAA0513 INSYN2B PRRC2C ING1 PCBP3 SUSD3 APIP PROZ ADARB2 SYN3 BMPR1A PPFIBP1 SGCG SCN2B ARHGAP40 EPHA5 ARNT2 EFCAB9 SUSD2 TMED3 TXNDC15 PLEKHM3 OR1D2 MAP2K4 RAD23B PHLPP1 TAGLN3 CEP170 PKDCC C1QL3 MPPE1 TRPC1 TMSB10 DCT CERS4 C4orf51 MKI67 CYP4F11 WDR17 INSR TOX3 PBK GLIS3 UROS ODF1 LIAT1 ZNF397 CASP14 BHLHE22 CYYR1 TMEM63B WDR7 EVI5L MYRFL EFCAB13 CLIC6 NTSR1 NME9 AP1G1 OXER1 KCTD1 LRRC7 OR56A3 MAP1LC3C CSDE1 ARHGAP31 FRK PHIP TMEM33 PPARG KCTD20 TRIOBP ICE2 DGKB DYNC1H1 THRAP3 DENND1B MDP1 TUBGCP6 HP POLQ SDK2

Column: 41588_2024_2050_MOESM10_ESM.xlsx-Pericytes-Gene
Genes (79): FCN1 CD81 IFT38 MRPS9 DEAF1 DHDH UIMC1 VPS4B MAML3 MMP11 XRRA1 SPTAN1 RECK PTBP1 DNAJC7 PPP4R2 KCMF1 ALLC RREB1 TMPPE CCT5 MAP2K7 ZFP1 NDUFB9 CST7 SERINC5 OTUD4 FAM209B KLC1 NCOA3 TBC1D28 SIGLEC14 ATP2B4 LDHC PRSS57 FZD6 RNF138 PPFIA1 KANSL1 APPL1 CHRNA9 RCHY1 SYVN1 VNN1 TM4SF20 SCN10A SNED1 CDK11B CTSB PGPEP1L RASSF6 EPB41L4A MYOM3 C6orf141 SPOCK1 IAPP OTOP3 EPG5 FAM174A GET4 BIRC2 NMRK2 PEX26 DRAP1 EIF4H SIX3 HBG2 MSH3 PSMD11 FDPS PDILT DNMBP SPSB3 SLC26A8 CCDC12 PPP1R3A RPS13 RAD21 GPI

Column: 41588_2024_2050_MOESM11_ESM.xlsx-COLOCs_controls-Unnamed_3
Genes (151): TMEM170B MMAB OGFOD2 ZNF446 ADAM15 PCCB CCDC88C KAT5 KNDC1 NPIPB6 LRRC24 CR1 PPM1A TMEM163 ABCD2 SYCE3 ALMS1 ZKSCAN8 FAM120AOS MEI1 MAP2K5 ZSCAN2 DHFR2 KANSL1 ZKSCAN3 ZFP57 HSPA1L JAZF1 DCAKD RASGRP1 RERE SEPHS2 BTN3A2 PPP4C CYP24A1 BHLHE22 PEX13 GPR20 IVD PLEKHM1 SYNGR1 CDC14B C15orf40 HLA-DMA GMPPB DPY19L4 FGFR4 DHTKD1 ZDHHC24 SLC12A5 SETD6 SACK1H FSCN2 EGFR PAPPA2 RASGEF1C NUP160 LMOD1 ZNF786 ZSCAN23 YLPM1 FOXN2 TIMM13 PLCH2 WDR73 LRRC37A2 RNFT1 LSM6 ASPHD1 APH1B PLEC CYP7B1 ZNF398 LRFN5 FLOT1 HABP4 ZNF823 HLA-DQB1 DPP3 GPNMB MRPL10 TBC1D10B SLC9C2 DEPTOR EEF1AKMT3 DGKQ SLC20A2 NPIPB9 SNX31 KLC1 FTCDNL1 RBM6 ITGA2B ZCWPW2 MTCH2 TRAF3 ZC2HC1A DBN1 MAPK6 HLA-DMB SNCA TTC19 GINM1 KCTD13 TYMP ARHGAP27 C1QTNF4 MAST4 ANKRD11 CALCRL SCFD1 HLA-A SEZ6L2 NPIPB13 INO80E LATS1 FAU ARL17A YPEL3 SDCCAG8 ADD3 DISP2 ABLIM3 LRRC57 MFSD1 STRC SUOX HLA-F CYP26A1 NFKBIL1 NSF ICA1L WDR6 IFITM3 WBP2NL FLRT1 NDUFS2 EFCAB13 NEGR1 RPS26 MYO6 LY6G5C FANCA ERGIC3 SRSF12 LRRC37A TNFRSF1A ZEB2 HLA-C ETF1 OR10G4

Column: 41588_2024_2050_MOESM12_ESM.xlsx-MR-Unnamed_2
Genes (89): KCTD13 DHFR2 SCFD1 ZSCAN2 ZC2HC1A FOXN2 ZNF823 ICA1L ZNF786 NPIPB9 DEPTOR FANCA TMEM163 SNX31 FSCN2 CR1 DBN1 RASGEF1C CYP7B1 PPM1A HABP4 TMEM170B MAST4 CYP26A1 MFSD1 SDCCAG8 DHTKD1 STRC RERE TNFRSF1A NDUFS2 ZNF446 MMAB IFITM3 SACK1H GPNMB C1QTNF4 WDR73 BTN3A2 ETF1 ASPHD1 TRAF3 SUOX PLEC LSM6 KLC1 FTCDNL1 SLC9C2 OR10G4 ERGIC3 ABCD2 RPS26 RBM6 EGFR IVD TYMP ADD3 GMPPB MAPK6 SETD6 SLC12A5 OGFOD2 FAM120AOS WDR6 WBP2NL DPP3 NEGR1 YLPM1 CALCRL CDC14B JAZF1 CCDC88C KNDC1 NUP160 PCCB ITGA2B LRRC57 DISP2 PEX13 NPIPB6 ABLIM3 NPIPB13 CYP24A1 SYNGR1 ALMS1 PLCH2 ADAM15 TTC19 C15orf40

Column: 41588_2024_2050_MOESM13_ESM.xlsx-MR-Unnamed_2
Genes (8): TYMP ADAM15 CR1 GPNMB BTN3A2 DBN1 SUOX TNFRSF1A

Column: 41588_2024_2050_MOESM14_ESM.xlsx-MR-Unnamed_2
Genes (19): TYMP EGFR SCFD1 TMEM163 LRRC57 DISP2 ZC2HC1A LSM6 TRAF3 DEPTOR SYNGR1 MMAB ADD3 GPNMB TTC19 CYP7B1 DPP3 ICA1L NDUFS2
